Gene lists read by software from the paper's tables and supplementary files (Rummagene). Names were converted to human gene symbols, whatever the organism studied; row order is not kept.

Genes (784): CXCL3, EVA1A, NUAK2, SYT9, POTEI, FZD2, USP44, NHSL2, TSPEAR, ART5, ERBB2, CERCAM, ZIK1, SFRP1, PLA2G7, RGS9, AHNAK, ADD3, KCNE5, OGFRL1, HOXA2, NXPH2, ADCYAP1R1, AMOT, MEST, DNASE2, STK33, CLGN, HOXC6, CADPS2, CELSR1, LMO3, KRT18, ARHGAP45, RNF227, SOCS2, KLHDC9, NECAB2, FAM111A, KITLG, EXTL2, OSGIN2, PGPEP1, INTU, MAMLD1, WLS, PKHD1L1, XKR8, JPH1, MAL2, NKAIN2, RSPO3, HRH3, CYP46A1, PDGFRL, EPCAM, ENPP2, MIEF2, ABCA5, ARID5B, NMU, RMI2, PRIMA1, FAM184A, KLF5, ST6GAL2, FGF19, SOHLH2, HIVEP2, LLGL1, ZFHX4, CTSV, DMKN, SKIDA1, CMBL, SAPCD1, WWC1, BOC, HTRA1, RBM24, RIPPLY3, OCLN, SLITRK4, DIO3, EML1, FAM181A, ECHDC2, CD82, SHISA9, GDF7, NR4A3, ZNF483, FAM13C, COL7A1, HAP1, DPYSL5, HBQ1, DIXDC1, LSR, ENPP1, NMB, PNMA2, SDC4, UNC93B1, ALK, PNMA8A, PLEKHF2, TSGA10IP, KCNJ2, DIPK1C, SMIM10, WASF3, PLEC, GREM1, OLIG3, ISM1, AFF1, TMEM35B, FAM181B, E2F8, DHRS13, SHISA3, CFAP54, IRX1, GALNTL6, FST, BMAL2, BST2, TMEM154, MAF, CASP7, FHL1, SCUBE3, PAX6, DTX4, E2F7, STK36, PLEKHH2, PLCB2, CFAP69, GAREM2, NTN1, MAPK11, LRRC8C, ANO3, WNT7A, RRAGD, GLDC, BEND7, NUDT7, KRT19, ZIC3, NDNF, PIERCE1, RAB11FIP1, FOXJ1, AGTRAP, MTTP, TMEM144, CAMK1G, NME5, CITED4, STON1, IAPP, CCDC175, TCTN2, TEKT2, PCGF5, CNFN, ODC1, GLIS3, SOST, GAS6, GPM6A, JPT2, TOX2, MMRN1, LFNG, STXBP2, PARD3B, RAB3IP, SLC44A5, KLF10, CA14, TSPOAP1, PDGFD, TNNI3, FAM167A, ARL4A, WSCD1, TMEM196, IKZF2, BMP6, LYPD1, NFE2, ITGA2, CYP4V2, ARRDC3, IDUA, RAB29, MXRA8, ZNF443, GLI1, STC2, CGN, CXADR, PCDH19, VASN, ADAMTS12, ASB13, FZD7, NKX6-1, CDKN2B, TESC, PLIN5, RFX2, STOX1, CACNA1G, CRB2, MAPK12, RSPH1, RPRML, POU3F3, FZD10, SHH, TUB, EBF4, TMEM190, CFAP92, IL27RA, DENND11, OPRK1, STEAP1, SACK1H, NACC2, DSP, BICC1, DYNLT2B, ZNF772, IPO5, WNT1, SHROOM3, SYTL1, SLITRK2, SNX10, KBTBD6, MSX1, TRPC4, MAP7, TYRO3, FRRS1, OLIG1, FOXA1, GAS1, SNTG2, ANKRD35, FICD, PLAGL1, TCEAL2, NEBL, CFAP90, ZBTB12, C8orf34, NHSL3, ST8SIA4, WNT10B, SLC2A1, PLEKHG4B, ZFP36L1, SLITRK5, HS3ST3A1, EGF, FGFBP3, KRT8, MCUB, KISS1R, SORBS3, PRRG3, GOLGA8A, FGFR3, SFRP2, TSHZ3, SNX7, C2CD4C, ATP1B2, SP8, EPHA7, NHSL1, POPDC3, PTGES, WNT4, IRX3, SPARCL1, MAOA, S1PR1, RAB36, WNT3A, GUCY1A1, AP5B1, NR5A2, PPP1R42, RNASET2, DSC2, SLCO3A1, ZIC2, P4HTM, PLPPR5, NOVA2, STXBP6, RNF220, CFAP184, SYT10, EPDR1, HS3ST3B1, SOX21, VCAM1, DSG2, FGFRL1, TMEM132C, FBXO43, ARX, F2R, CLCF1, MICA, DNASE1L1, POU3F2, E2F2, TOX, PLEKHB1, ASPNAT, ZC3HAV1, CLVS1, ZNRF3, IKZF1, SHISAL2B, ERBB4, CAMSAP3, IQUB, PRTG, CLDN6, SLC1A2, EFHD1, PDPN, FERMT1, GBX1, HDGF, PPP1R16B, FAM107A, ARRDC4, B3GAT2, ANKRD18B, RHOBTB2, ARMC3, CALCB, POU3F4, OTULINL, DNALI1, ADGRB2, KCNK1, SPINT2, LIX1, NELL2, NKX2-2, TTYH1, TLCD1, CDCA7L, PHYHIP, C1QTNF6, TNFRSF12A, UPP1, STPG1, MPV17L, TLCD4, EFCC1, SCARA3, ALDH1B1, LRRN1, DPCD, HSD17B8, SLC27A2, MN1, LRP2, KCNJ8, EFL1, FGD3, CHST15, C2orf80, SHISAL1, GPC4, FGF2, TXNIP, TAC3, TSPAN12, TSHZ2, KIF1C, PRKAA2, PROM1, GSX2, CD9, PROX1, ZNF280B, NRIP3, PDGFA, PARP14, BMP4, CDH2, GALP, NALF2, PXDC1, SALL2, ZNF600, RIMKLA, CFAP210, SLC7A3, PLD5, PRSS23, SLC29A1, SEMA4D, TMEM209, SLC25A15, RAB42, PCDH8, HOXC8, ZBBX, NKX2-8, CX3CL1, SOCS3, TUNAR, PM20D2, LIPG, TMTC1, G0S2, SMKR1, NPAS3, TRABD2B, FRZB, NKX6-2, NAP1L2, LHFPL3, NOG, DYDC2, IRF2BPL, ELN, PCDH11X, C1orf74, CFAP221, KCND2, VEPH1, HES4, ID2, GPC3, CAMK2A, PPP4R4, STON2, IRX2, SOX13, RNF208, MAP7D3, TMEM132B, NETO1, CDK15, HES5, DNAJC10, APOC1, FSIP1, SYNGR2, RGMA, CLU, RGS20, JRKL, GNG12, CRYGD, FRMD3, PCDH18, PNMT, B3GALT9, CIMAP1B, KIF21A, EFHC1, WHRN, NINJ1, GSPT2, C1orf226, DMRTA1, ITM2A, DDIAS, B3GNT5, GATM, FAM131C, ZNF19, GALR1, FAT3, LGR5, HYDIN, S100A16, SYT17, DBNDD2, SPRY1, FLVCR2, VEGFC, SPATA17, SLC43A2, ARPIN, MAPK15, DOC2A, SLC9A7, RND1, PAWR, MUC12, ABTB3, HOOK1, WDR31, GALNT12, NXT2, GDPD2, MED12L, SALL3, VANGL2, MCM4, ZIC4, NUP62CL, LRRN2, IQCK, MDH1B, GLIPR2, MTUS1, AMT, OLIG2, TMEM47, TGFB2, LRATD2, MRPL17, LONRF2, IRX5, IFT57, CCND1, SYDE2, COL4A6, LRRC1, BCAT1, MICB, TXNRD2, PTCH1, PAIP2B, GLUD1, WNT3, TMEM178A, FAM178B, FGFR2, APELA, CAMK1, ADAMTS3, DNAH5, SALL1, NLRP1, CFAP144, ENKUR, ENPP4, SOX1, PDE4B, SAMD10, FGF9, EFNB3, HOXD4, F11R, GOLGA8B, SAMD13, AR, GNAI2, CFC1, ACBD7, TAPBP, TSTD1, VIM, CAPN9, TRIM71, FGF13, CHL1, CLEC18B, TMEM67, GLI2, CFAP263, MATK, CCDC169, PGGHG, PHF13, PGAP3, PDE1A, SELENOP, CFAP276, CFAP91, CXCL6, HAPLN1, ZIC1, LYN, PABIR2, CSRP2, FAM47E, EAF2, RFLNB, CMKLR2, AJUBA, ARVCF, MANSC1, MPPED1, NTRK2, PGM2, SSX2IP, SMIM3, ARL4C, CD44, CMTM8, SYBU, MSI1, FAT1, EFEMP1, PCSK6, BMP7, TFF3, SLC15A2, HILPDA, C4orf36, CNIH2, CYBA, SLC6A9, RHOD, SAMD15, SLC16A9, RAB3B, PRKAR2B, FUT9, FAM110D, DDR1, JPH3, GRIK3, TXLNB, BLACAT1, CGREF1, CD70, TNFAIP2, TSPAN33, GDF10, ACKR3, NEMP2, NEUROG3, C6orf118, ADCY2, TPBG, SLC22A5, CDH7, DBX1, P2RY14, CHRDL1, RASSF2, CA2, AQP3, SORL1, EMID1, ILDR2, NPPC, CD99, ENKD1, ARHGEF4, ERMN, COL14A1, KCTD11, CIMAP3, FZD9, DBX2, DLK1, RNF182, HCRT, DNAAF3, BRINP3, CYP39A1, C2CD2, GPR63, IQGAP2, DHRS3, RSPO1, RFX4, TMEM132D, PIH1D2, MAGEL2, FUCA1, GRIA1, NOXA1, GALNT4, CASZ1, MEIS1, PRSS35, SLC2A12, CCN2, TMEM54, MAP3K8, F2RL1, LRIG1, CFAP300, SGSM1, MAP4K1, RHPN2, PRDM13, PARP4, ALPL, SALL4, APOL2, UNC119B, PIK3AP1, JAM2, KIF9, ZDHHC12, KNDC1, TAFA4, RLN2, ITGB8, B3GALT5, ZNF395, RILPL2, NUP210, DNAAF11, SLC27A3, FAM227A, KBTBD8, SOX3, BTBD8, PRR36, GJA1, FAM111B, ADAMTS1, ITPKB, FAM149A, PRRX2, SOX2, STEAP2, BCAM, KCNS3, IFIT1, ZIC5, CCDC191, CRIP2, MSX2, TLL1, FAM161A, PLTP, MYOF, C1GALT1, FOXA2, ALDH5A1, PKP2, EFHD2, SLC16A14, LMX1A, CRIP3, PDE6B, GPR20, BAIAP3, EZR, PLEKHF1, LRIG3, PLCH1, PHKA1, TMEM255A, CXCL12, AKAP12, CDH4, KCNK12, MYO3A, TMEM17, PHYHIPL, AK4, TSPAN10, C3orf18, ANKRD6, PRDM8, RARB, DNAI7, RSPH4A, NTN4, NDP, KCNK10, SHISAL2A, CACNG6, PPIL6, FOXB1
Column: 41467_2026_71162_MOESM3_ESM.xlsx-Sheet1-Supplementary_Data_1_Top_1_000_differentially_expressed_genes_in_each_cluster

Genes (511): ROBO2, MREG, CER1, KCNJ6, OPCML, NTN5, MYT1, SLC35F4, POU4F1, RAPGEF5, PPP2R5B, CCKBR, ABCA13, LOXHD1, ACSL6, LRFN1, ABCA6, FCRLA, FBLL1, TLCD3B, GALNT18, SLC6A3, FAIM2, STMN2, ADGRA1, PPM1H, STX1A, RNASE1, CDK5R2, CLSTN2, ITGB1BP2, FOXQ1, CRACD, STUM, VEGFD, GAP43, KRT222, ADCY8, GNAT3, POU2F2, WFIKKN1, RASL11A, THSD7A, HS6ST3, SV2C, HECW2, SVOP, KCNK3, ELAVL3, ABCD2, PTCHD1, MYO16, SEMA6A, PLCXD3, MDGA1, DCLK3, GPHA2, KLRD1, CYP2E1, C14orf132, CAVIN3, KCNJ12, FRMPD1, FABP3, TRHDE, MINDY4B, DLL3, CACNA2D1, CNTNAP5, KCNH1, ACTC1, CAPN6, SUSD2, FRMD5, MLLT11, GDPD5, SPMIP6, SULF1, DISP2, CA11, CACNA1D, FRMPD4, OLFML2B, GRM4, FAM110A, CACNG2, CPPED1, ADORA1, BTBD16, CPNE9, RANBP3L, ELAVL4, SLC35F3, RIMS4, PLPPR4, NHLH2, PTPRD, DSG3, HES2, MAST1, ITIH3, LRRK1, NTRK1, MICAL1, NRL, HRH1, PTGES3L, ERVW-1, SLC43A1, SH2D5, GALNT14, LOXL3, ADAM11, MCTP1, RERGL, CCBE1, DRGX, CNTN3, TACC2, RUNDC3A, PCBP3, TBX2, NEUROG1, CCM2L, GMIP, ATP2A3, ARHGEF10L, ADCYAP1, INPP5J, RTN4RL2, TBC1D30, ABCC9, GABBR2, GRM2, CHRNA3, MGAT4C, BMP2, C11orf96, VASH2, PLCD4, SCG2, TLX3, MTUS2, CAMKK1, SIAH3, KCNH7, CHD5, SSTR2, USP18, MAMSTR, OLFM1, ANK1, SLC7A7, CHADL, OTUD7A, LTBP1, CTXND1, GSTT2B, SPTBN4, ANKK1, NDST4, CPLX1, P2RX6, MME, PCBP4, DNAJC12, TPSG1, TMEM63C, PRKG2, NKX2-5, FAM219A, PTH1R, RIMBP2, UNC13A, CILP2, PLPPR1, XKR7, IQCJ-SCHIP1, GADD45A, HPSE2, NUMBL, EYA2, P2RX1, PLEKHM1, SCRT2, SCG3, TNC, AKAIN1, NRP1, NTSR1, CYP2F1, RTN2, HRC, CHRNB4, LRRC7, DIRAS2, TENM4, THSD7B, ESPNL, CNTNAP4, AGAP3, PTPN22, FABP6, PRUNE2, TRIM62, GABRB3, HSPA12A, S100A5, TMSB4X, PGA5, TNNC2, GKAP1, PCDH15, ADARB2, MYL11, SLC16A13, SEPTIN4, PLA2G3, ZNF385C, MYOCD, A1CF, SH2D7, C9orf153, CA8, RASIP1, B4GALNT2, BASP1, PLCL1, CLDN5, BAALC, ACTN3, RGS4, DSCAM, ABCB4, EBF2, RAB3A, PLP2, DCC, NPY, KLHL32, POU4F3, AOAH, HID1, TBC1D2, HS3ST5, ISL1, STBD1, STXBP5L, LRRC66, MANEAL, SRRM4, KIF1A, CDH15, ELAVL2, GSDMB, EPHA5, C20orf204, SYN1, MINAR2, THBS3, PPP1R17, HOXB6, PLA2G10, CHRNB3, KCTD8, HMCN2, PPARG, NMNAT2, NXPH1, LRRC24, CDH20, CACNA1B, LPAR3, ATP2B2, CA12, BBOX1, RGS16, OLFML1, ADAMTS20, PDGFB, PIK3C2G, CFAP57, ENO3, EXOC3L1, PHLDA1, HEPHL1, P2RX3, ADAM28, INHBE, ADAMTS19, CADM1, CAPN8, HHATL, HES6, NPR2, ARHGAP24, STARD5, GLCE, LOXL1, SCN3A, MUC3A, ASB4, GNG3, GGT5, WNT10A, S100A1, HTR7, RYR3, DOK5, GRIN2D, SNURF, SLC24A3, MYOM1, PCDHB13, MUC4, RBP4, MFAP4, ADAMTS2, SYTL3, IL18R1, FAM78B, SORCS2, HMX1, CHRNA1, UNC5C, PDLIM7, PLB1, SHISA6, B3GALT2, EYS, RS1, NFASC, MTCL3, KCNB2, LAMC2, GPR158, SLC27A4, CDC42EP2, CARMIL2, MMP14, NAV2, CHST8, RASD1, TUBB3, CLRN1, PPP1R27, SRRM3, CCDC3, MMP23B, RGS10, NPAS4, TGM2, CCDC73, CPNE4, NDST3, SDK1, SNTG1, G6PC2, ATAD3C, GRIA2, FAM78A, NHLH1, FLT3LG, MEGF11, TSPAN9, RTL9, SLC38A5, CDH12, DAO, SIX4, CPA1, CHGA, MAPK8IP1, MEIKIN, SLITRK1, LBX2, TMEM178B, NOMO3, MAPK8IP2, SCAMP5, XKR4, KCNMB1, C1orf105, AFAP1, ONECUT1, WSCD2, CBFA2T2, RASGEF1C, CARMIL3, SST, NPFFR2, LRRC53, ATCAY, KCNH6, SYNPR, NKX3-2, NTNG2, SNCG, TTLL7, DCDC2, ACTL6B, CNBD1, KIRREL3, TPBGL, SSC4D, ADAMTS5, RBP1, CALN1, APOL5, TRMT9B, PLD3, SLC18A3, EFNA1, INSYN1, CNTN1, ZNF385A, DPYD, DCX, IL1R1, CBFA2T3, ADRA2B, CCDC88B, CHST1, LDB3, RAMP1, SIX1, COL16A1, SH2D3C, GADD45G, KLHL40, EPB41L3, PAQR5, SHOX2, PRX, SYT4, OSMR, DSEL, ZMAT4, ARPC5, KHDRBS3, MYO15A, PRMT8, C4orf50, NIPAL4, GLDN, FMN2, EDIL3, LILRA6, SGCZ, SYP, CNTNAP3, KIF19, CD163L1, INSM1, S100A6, TBX3, ACAP3, CADPS, GAS2, RBFOX3, C9orf152, SLC11A2, PHLDB2, CRACDL, SPNS2, ERICH3, TBC1D2B, ANKFN1, ZFPM2, VWDE, CACNA1A, TP53INP2, BMP1, CRISPLD1, LRTM1, SCN1B, GPC6, GABRQ, IQSEC3, CYP26B1, GIPR, ERFE, VSTM2B, OCA2, ANGPT4, RAB20, EBF1, SLC5A5, HPCA, SLC10A4, PDE2A, KLHL35, MAP1A, ACTA1, ZNF385D, NEUROD1, CFAP46, RSPO4, EEIG2, GMPR, DYNC1I1, STAC3, SORCS3, ATXN7L2, KLHL34, PARM1, FXYD3, TLX2, NEUROD4, TAGLN3, CHGB
Column: 41467_2026_71162_MOESM3_ESM.xlsx-Sheet1-Unnamed_14

Paper: PMC13194794
